Paper: PMC9710405
Gene lists read by software from the paper's tables and supplementary files (Rummagene). Names were converted to human gene symbols, whatever the organism studied; row order is not kept.

Column: jpmh-2022-02-e36.nxml--Gene_symbol
Caption: alterations induced in the methylome of peripheral blood cells after 5 years of MD (**Tab. II**)  Immune and inflammatory-linked genes for which methylation pattern was modified by 5 years of MD in peripheral blood cellsEEF2IL4I1COL18A1PLAGL1LEPRPPARGC1BIFRD1MAPKAPK2
Genes (8): COL18A1, EEF2, IFRD1, IL4I1, LEPR, MAPKAPK2, PLAGL1, PPARGC1B
